Paper: PMC11781181
Gene lists read by software from the paper's tables and supplementary files (Rummagene). Names were converted to human gene symbols, whatever the organism studied; row order is not kept.

Column: ijbsv21p1275s1.pdf-23-FSP1
Genes (5): ACSL4 GAPDH PTGS2 GPX4 TFRC
